Paper: PMC6746211
Source: Rummagene, which extracts columns of genes from supplementary tables. Genes are given as human symbols even where the study used another organism, and not in the table's order.

Column: Table_2.xlsx-自噬基因-Symbol
Caption: using SYBR Green Supermix (Takara). Primers used for amplifying specific genes are presented in **Supplementary Table 2**  Primers used for PCR validation  Click here for additional data file
Genes (221): ATG7, ARNT, NPC1, CFLAR, ATG16L2, FADD, WIPI1, ATG2B, PELP1, CASP1, HGS, RPS6KB1, MLST8, RAB24, CASP3, IKBKB, SIRT1, WDR45B, BIRC5, CTSL, RAB1A, DRAM1, RACK1, MAP1LC3C, LAMP2, GAA, HIF1A, CAPNS1, EGFR, ITGB1, NFE2L2, CHMP2B, NRG1, CD46, PRKCQ, ERN1, CCL2, GABARAPL1, GNAI3, CAPN10, ARSA, IFNG, BID, RB1CC1, TMEM74, DNAJB9, CCR2, TM9SF1, DAPK2, DLC1, EIF2AK3, EEF2K, PIK3C3, CASP4, RPTOR, FKBP1B, IRGM, RUBCN, IKBKE, ATG14, ATG16L1, ARSB, PARP1, WDFY3, WIPI2, MAP1LC3B, RAB7A, ATG13, IL24, RAB5A, BAK1, PRKCD, ATG4C, EEF2, DDIT3, GABARAP, ITGA3, EDEM1, RELA, MTOR, BIRC6, EIF4G1, TP53INP2, ATF6, GAPDH, TSC1, ATIC, BNIP1, BNIP3L, ATG5, ST13, RHEB, CTSD, CAPN2, MAPK9, GABARAPL2, RAC1, NAMPT, BAG1, FOS, SUPT20H, CDKN1B, CASP8, PINK1, CDKN2A, VEGFA, EIF2S1, PIK3R4, SAR1A, MAPK8IP1, HDAC1, PTK6, DAPK1, MAPK3, RAB33B, BNIP3, NFKB1, SESN2, VAMP3, PPP1R15A, EIF4EBP1, RAF1, ATG2A, VAMP7, SPHK1, DNAJB1, PRKAR1A, NBR1, NCKAP1, PRKAB1, MBTPS2, NKX2-3, FOXO1, MAP2K7, NAF1, BCL2, USP10, SIRT2, PTEN, KLHL24, ULK1, RAB11A, BCL2L1, SH3GLB1, ATG12, ZFYVE1, ATG10, ATG3, PRKN, ITPR1, ITGA6, SERPINA1, PEX14, CANX, MAPK1, FOXO3, ATG4B, GOPC, ULK2, CAMKK2, TP53, TP73, VMP1, MAP1LC3A, DIRAS3, TP63, CAPN1, CXCR4, MAPK8, TNFSF10, EIF2AK2, ATF4, FAS, NLRC4, HDAC6, FKBP1A, GRID1, MYC, P4HB, BECN1, BAG3, SPNS1, RB1, STK11, CX3CL1, TUSC1, KIF5B, ERO1A, SQSTM1, ATG4D, ATG101, NRG2, CHMP4B, AMBRA1, ATG4A, ATG9B, ERBB2, UVRAG, CDKN1A, TBK1, BAX, MTMR14, WDR45, RGS19, GRID2, HSP90AB1, ULK3, CLN3, NRG3, HSPB8, HSPA8, CALCOCO2, ATG9A, PEX3, LAMP1, CTSB, APOL1, HSPA5, PEA15, ITGB4, TSC2

Column: Table_1.docx-0-Supplementary_Table_1_Primers_used_for_PCR_validation
Caption: the HADb (Human Autophagy Database, http://autophagy.lu/clustering/index.html). The 232 autophagy genes list were shown in **Supplementary Table 1**  The 232 autophagy genes list  Click here for additional data file
Genes (5): PPP1R15A, DNAJB9, DAPK2, CAPN10, GNAI3
